Source: Rummagene, which extracts columns of genes from supplementary tables. Genes are given as human symbols even where the study used another organism, and not in the table's order.

Genes (9): TNRC18, TTC7B, CYB5B, DDX3X, EIF3D, MEFV, HNRNPDL, ST18, ACTN1
Column: ijbsv22p0786s1.pdf-1-Unnamed_0

Genes (8): CTNND1, VAPB, ERLIN2, BANF1, AHSA1, LDHA, H2BC15, UGDH
Column: ijbsv22p0786s1.pdf-2-ZC3H1

Genes (11): KRT6B, ANXA1, COL1A1, ALB, LMNA, ALDOA, GBA1, KRT14, KRT1, HBB, KRT6C
Column: ijbsv22p0786s1.pdf-3-Unnamed_0

Genes (10): SLC25A5, GPI, KRT8, RPN1, KRT18, ENO1, ATP5F1B, RPLP1, RPN2, RPLP0
Column: ijbsv22p0786s1.pdf-4-GAPDH

Genes (14): COL1A2, KRT19, CYC1, PFN1, HNRNPA1, TUBB, ANXA2, HSP90AB1, ANXA5, RPSA, HSP90AA1, P4HB, KRT16, HNRNPC
Column: ijbsv22p0786s1.pdf-5-Unnamed_0

Genes (14): CKB, HSPA5, PIP, UBB, PABPC1, HSPD1, HSPA8, GSTP1, ANXA3, TOP1, DBT, HSPA1A, IMPDH2, PARP1
Column: ijbsv22p0786s1.pdf-6-Unnamed_0

Genes (13): HSP90B1, MTHFD2, XRCC6, EZR, EEF2, RNH1, JUP, PGAM2, XRCC5, PKM, PRKAR2A, KRT5, KRT10
Column: ijbsv22p0786s1.pdf-7-Unnamed_0

Genes (14): RPL7, H1-2, TCP1, YBX3, H1-5, DDX5, TRIM21, RAB6B, VCL, RPS2, NME1, FLNA, HSPA6, NUCLEOLIN
Column: ijbsv22p0786s1.pdf-8-Unnamed_0

Genes (13): SFPQ, RPS4Y1, EEF1G, MCM3, PTBP1, RPS3, RPL13, AZGP1, CFL1, HNRNPA2B1, EIF4B, ATP5F1A, AHCY
Column: ijbsv22p0786s1.pdf-9-Unnamed_0

Genes (12): CALR, TKT, HTR2A, PRDX6, PRDX3, HNRNPH1, CANX, STIP1, PDIA3, PRDX1, RPL12, HNRNPH3
Column: ijbsv22p0786s1.pdf-10-Unnamed_0

Genes (14): RPL9, HSPA9, S100A3, MYH9, MYH10, FUS, HSPA1L, PHB1, KRT9, PYCR1, RPL4, ATP5F1C, HSPA4, KRT2
Column: ijbsv22p0786s1.pdf-11-Unnamed_0

Genes (13): RPL13A, CCT5, EIF2S3, RPL3, FEN1, NUDT3, RPS19, CCT6A, TMPO, RBMX, RPL35, RPL27A, MDH2
Column: ijbsv22p0786s1.pdf-12-Unnamed_0

Genes (14): SERPINH1, LIG3, HNRNPA3, HNRNPM, CCT4, FASN, PER3, EMD, SUB1, CCT8, CCT3, ALDH18A1, TUFM, RPL14
Column: ijbsv22p0786s1.pdf-13-Unnamed_0

Genes (14): RPS16, HNRNPK, RPS3A, TPI1, RPS20, RPS23, MYL6, RPS14, RPL26, RPS8, EIF4A1, RPL15, ACTG1, HSPE1
Column: ijbsv22p0786s1.pdf-14-Unnamed_0

Genes (13): RPS24, RPL31, RPL8, RPL11, H4C1, RPS11, RAN, RPS18, RPS13, RPS6, FAU, RPS25, RPL10A
Column: ijbsv22p0786s1.pdf-15-Unnamed_0

Genes (13): SPTBN1, H3-3B, RACK1, HNRNPU, DCD, RPL19, YWHAZ, CCT2, EIF5A, CLTC, PPIA, TUBB4B, TUBA1B
Column: ijbsv22p0786s1.pdf-16-Unnamed_0

Genes (13): GOLGA4, RPL6, KIF26A, EWSR1, DNAH9, MYH14, KANK1, NUP210, SSBP1, ARHGEF12, HRNR, AHNAK, ARHGEF17
Column: ijbsv22p0786s1.pdf-17-Unnamed_0

Genes (12): ZZZ3, SORCS1, WDR11, UBAP2L, FRMD4A, AP4E1, ABCB5, TBCK, FNBP4, XRN2, MN1, CUL4B
Column: ijbsv22p0786s1.pdf-18-DHX9

Genes (12): WDR7, IRF2BPL, GALNT7, DDX1, HELB, FSTL4, DNAH10, PABPC4, ATAD3A, PSMD2, ARHGEF38, FHIP1B
Column: ijbsv22p0786s1.pdf-19-Unnamed_0

Genes (10): TMEM62, RBM14, CHD3, ZC3H12A, IMMT, CCT7, SVOP, PSPC1, API5, SPATA2
Column: ijbsv22p0786s1.pdf-20-COL18A1

Genes (11): CPSF6, FIZ1, G3BP1, RTCB, NONO, G3BP2, ANKRD34A, SLC30A1, SRRT, DRC2, CALCRL
Column: ijbsv22p0786s1.pdf-21-SOWAHA

Genes (12): ILF2, GLS2, SERBP1, TOR4A, TAF15, SDE2, KHDRBS1, APOL2, TBC1D10C, RXFP4, SUGT1, PCBP1
Column: ijbsv22p0786s1.pdf-22-TUBA1C

Genes (11): RUVBL1, GIPC2, TSLIG3A, PABIR2, RTRAF, ALYREF, HNRNPAB, HNRNPA0, TMEM200B, PABPN1, PRKACB
Column: ijbsv22p0786s1.pdf-23-AAK1

Genes (12): KRT72, TMEM204, SLC24A5, MSANTD2, GIGYF2, SIRT6, CAPRIN1, PPP1R14B, CEP295, RPL18, SYPL1, MRPL51
Column: ijbsv22p0786s1.pdf-24-Unnamed_0

Genes (9): HNRNPD, COL3A1, FSCN1, PHB2, ALDH16A1, KCNS3, KANK2, AUTS2, ASAH1
Column: ijbsv22p0786s1.pdf-25-SHMT1

Genes (5): WWP2, TRIM4, TRIM21, HACE1, NOSIP
Column: ijbsv22p0786s1.pdf-26-Unnamed_0

Paper: PMC12781073
